Gene lists read by software from the paper's tables and supplementary files (Rummagene). Names were converted to human gene symbols, whatever the organism studied; row order is not kept.

Genes (14): AAGAB, AAK1, AP2A1, AP2A2, AP2B1, AP2M1, AP2S1, CCDC32, EPS15, FCHO2, ITSN1, ITSN2, NECAP1, NECAP2
Column: elife-107039.nxml-Table_1-Unnamed_0

Genes (2466): A2M, AAAS, AAGAB, AAK1, AARS2, ABCB10, ABCB7, ABCD1, ABCD2, ABCE1, ABCF1, ABCF2, ABCF3, ABHD12, ABHD14B, ABHD16A, ABL1, ABL2, ABLIM3, ABR, ABTB2, ACACA, ACAD10, ACAD8, ACAD9, ACADM, ACADS, ACADVL, ACAT2, ACBD3, ACBD5, ACLY, ACO2, ACOT1, ACOT8, ACOT9, ACP1, ACSF3, ACSL1, ACSL3, ACSL4, ACSM3, ACSS2, ACTB, ACTBL2, ACTG1, ACTG2, ACTL6A, ACTN4, ACTR1A, ACTR1B, ACTR2, ACTR3, ADAM10, ADAM17, ADAM9, ADAR, ADISSP, ADNP, ADO, ADPGK, ADRM1, ADSS2, AFAP1, AFG2B, AFG3L2, AGAP3, AGL, AGPAT5, AGPS, AHCTF1, AHCY, AHCYL1, AHDC1, AHNAK, AHNAK2, AIFM1, AIMP1, AIMP2, AIP, AK1, AKAP10, AKAP8, AKAP8L, ALB, ALCAM, ALDH18A1, ALDH1A2, ALDH1A3, ALDH1B1, ALDH3A2, ALDH3B1, ALDH4A1, ALDH8A1, ALDH9A1, ALDOA, ALG1, ALG5, ALKBH4, ALKBH5, ALYREF, AMBRA1, AMOTL2, AMPD2, AMPH, ANAPC2, ANGPTL2, ANK1, ANKFY1, ANKLE2, ANKRD17, ANKRD28, ANKRD9, ANKS6, ANKZF1, ANLN, ANP32A, ANXA1, ANXA11, ANXA2, ANXA7, AP1B1, AP1G2, AP2A1, AP2A2, AP2B1, AP2M1, AP2S1, AP3B1, AP3M1, AP3S1, AP4M1, APEH, APEX1, API5, APIP, APOO, APPL2, AQR, ARAF, ARAP3, ARCN1, ARF3, ARFGAP1, ARFGAP2, ARFIP1, ARG1, ARHGAP23, ARHGAP32, ARHGAP39, ARHGDIA, ARHGEF1, ARHGEF26, ARHGEF40, ARHGEF7, ARID5B, ARK2N, ARL4A, ARL4C, ARL6IP5, ARL8B, ARMC10, ARMC8, ARMCX2, ARMCX3, ARPC4, ARPC5, ARRDC1, ARSI, ARVCF, ASCC1, ASCC2, ASCC3, ASNS, ASPH, ASPSCR1, ATAD3A, ATAT1, ATG2B, ATG3, ATL3, ATM, ATN1, ATP13A1, ATP13A2, ATP1A1, ATP1B1, ATP2A2, ATP2B2, ATP2B4, ATP5F1A, ATP5F1B, ATP5F1C, ATP5F1D, ATP5ME, ATP5MF, ATP5MF-PTCD1, ATP5MJ, ATP5MK, ATP5PB, ATP5PO, ATP6V1A, ATP6V1B2, ATP6V1G2, ATP6V1H, ATRX, ATXN10, ATXN2L, AURKB, AVEN, B3GAT3, BACH1, BAG2, BAG3, BAG6, BAIAP2, BASP1, BAX, BAZ1A, BBS2, BCKDK, BCLAF1, BCR, BHLHA9, BICC1, BKGD, BLM, BLTP3A, BLVRA, BLVRB, BMP2K, BOD1L1, BPI, BRAT1, BRCC3, BROX, BUB3, C12orf43, C17orf75, C1orf122, C1orf35, C1orf50, C2CD2L, C6orf132, CA9, CACNA2D3, CACTIN, CACYBP, CAD, CALCOCO1, CALCOCO2, CALU, CAMK2B, CAMK2D, CAMSAP3, CAND1, CANX, CAP1, CAP2, CAPN11, CAPN2, CAPNS1, CAPRIN1, CAPZA1, CAPZB, CASK, CASKIN2, CASP8AP2, CAT, CBFA2T3, CBFB, CBLB, CBR3, CBR4, CBX5, CC2D1A, CCAR1, CCDC120, CCDC124, CCDC174, CCDC32, CCDC43, CCDC50, CCDC71L, CCDC80, CCDC85C, CCDC86, CCN1, CCN2, CCNB1, CCNL2, CCT2, CCT3, CCT4, CCT5, CCT6A, CCT6B, CCT7, CCT8, CD2AP, CD2BP2, CD47, CDC20, CDC27, CDC42, CDC42BPB, CDC42EP1, CDC42EP2, CDC5L, CDH2, CDK1, CDK11A, CDK16, CDK17, CDK7, CDK9, CDKAL1, CDKN2AIP, CDSN, CENPB, CEP164, CEP170, CEP55, CEP85, CFL1, CFL2, CHAF1B, CHCHD1, CHD8, CHEK1, CHERP, CHPF, CHPF2, CHST14, CHSY1, CHTF18, CHUK, CIRBP, CIT, CKAP4, CKAP5, CKB, CLASP1, CLASP2, CLEC16A, CLIC1, CLINT1, CLNS1A, CLP1, CLPB, CLPP, CLPX, CLTC, CMAS, CMC1, CMPK1, CNKSR3, CNN2, CNN3, CNOT1, CNOT12, CNOT4, CNP, CNST, CNTNAP1, COL12A1, COL18A1, COL19A1, COMMD2, COMMD9, COPA, COPB1, COPB2, COPG1, COPG2, COPS4, COPS7A, COPZ1, COQ10B, CORO1B, CORO1C, COX4I1, COX5B, COX6C, COX7A2, COXFA4, CPEB2, CPEB4, CPNE7, CPPED1, CPSF1, CPSF2, CPSF3, CPSF4, CPSF7, CPT1A, CREBBP, CRKL, CRTC3, CRYAB, CS, CSDE1, CSE1L, CSK, CSNK1D, CSNK2A2, CSRP2, CSTB, CSTF1, CSTF2, CSTF3, CTNNA1, CTNNA2, CTNNAL1, CTNND1, CTPS2, CTSB, CTSZ, CTTN, CTU1, CTU2, CTXN1, CUL5, CUL7, CYB5R1, CYB5R3, CYB5R4, CYC1, CYFIP1, CYP1B1, CYP20A1, CYP24A1, CYP51A1, CYTH2, DAB2, DAB2IP, DALRD3, DAP3, DAPK3, DARS1, DAXX, DAZAP1, DBN1, DBNL, DBT, DCAF10, DCAF7, DCBLD2, DCD, DCP1A, DCTN1, DCTN2, DCTN3, DCTN4, DCTPP1, DDAH1, DDB1, DDHD1, DDI2, DDOST, DDRGK1, DDX1, DDX17, DDX18, DDX19A, DDX20, DDX21, DDX23, DDX27, DDX28, DDX39A, DDX3X, DDX3Y, DDX41, DDX42, DDX43, DDX46, DDX47, DDX49, DDX5, DDX50, DDX52, DDX56, DDX6, DDX60L, DECR1, DECR2, DENND2B, DENND4B, DENND4C, DENR, DFFA, DGKA, DGKB, DGKE, DHCR7, DHRS3, DHRS4, DHRS7B, DHRSX, DHX15, DHX16, DHX30, DHX33, DHX34, DHX57, DHX8, DHX9, DIAPH3, DIDO1, DIMT1, DIP2A, DIP2B, DIPK2A, DIS3, DIXDC1, DKC1, DLD, DLG5, DLST, DMAP1, DMRTA1, DMXL1, DNAAF1, DNAJA1, DNAJA2, DNAJA3, DNAJB1, DNAJB11, DNAJB12, DNAJB14, DNAJB2, DNAJB4, DNAJB6, DNAJC10, DNAJC11, DNAJC13, DNAJC15, DNAJC16, DNAJC19, DNAJC2, DNAJC3, DNAJC30, DNM2, DNMT1, DNTTIP1, DOCK6, DOCK7, DPY19L1, DPY30, DPYSL2, DPYSL4, DRG1, DROSHA, DSC3, DSE, DSG1, DSG2, DSP, DTNA, DTNB, DTX3L, DTYMK, DUSP23, DUSP3, DVL1, DVL2, DVL3, DYNC1H1, DYNC1LI2, DYNLRB1, DYSF, EARS2, EBNA1BP2, ECH1, ECHS1, ECI2, ECPAS, ECSIT, EDC4, EDIL3, EEA1, EEF1A1, EEF1B2, EEF1D, EEF1G, EEF2, EFTUD2, EGFR, EHD1, EHD2, EHD4, EHHADH, EHMT1, EHMT2, EIF2A, EIF2B4, EIF2B5, EIF2S1, EIF2S2, EIF2S3, EIF3A, EIF3B, EIF3CL, EIF3D, EIF3E, EIF3F, EIF3I, EIF3K, EIF3L, EIF4A1, EIF4A3, EIF4B, EIF4ENIF1, EIF4G1, EIF4G2, EIF5, EIF5B, EIF6, ELAC2, ELAVL1, ELOVL1, ELP3, EMC1, EMC3, EMC6, EMD, EMG1, EML3, EML4, ENDOD1, ENDOG, ENGASE, ENO1, ENO3, EP300, EPB41L2, EPHA2, EPN1, EPRS1, EPS15, EPS8, ERAL1, ERAP1, ERC1, ERGIC1, ERLIN2, ERMP1, ERP44, ESRP2, ESYT1, ETAA1, ETF1, ETFB, EVA1B, EWSR1, EXD2, EXOC1, EXOC2, EXOC4, EXOC5, EXOC6, EXOC6B, EXOC8, EXOSC10, EXOSC2, EXOSC3, EXOSC4, EXOSC6, EXOSC7, EXOSC8, EZR, FABP5, FAF1, FAF2, FAM111B, FAM114A1, FAM120A, FAM120B, FAM120C, FAM162A, FAM168A, FAM20B, FAM91A1, FAR1, FARP2, FARSB, FASN, FASTKD2, FASTKD5, FAU, FBRS, FBXO3, FBXO31, FBXO7, FBXW5, FBXW8, FCHO2, FDXR, FECH, FERMT3, FGA, FGD5, FH, FHL2, FHL3, FHOD1, FILIP1L, FIP1L1, FKBP11, FKBP3, FKBP4, FKBP8, FKBP9, FLG2, FLII, FLNA, FLNB, FLNC, FLOT2, FMNL2, FMNL3, FMR1, FN3K, FNBP4, FNDC3B, FOCAD, FOXK1, FOXK2, FOXRED1, FOXRED2, FRG1, FRMD4A, FRMD4B, FRMD6, FRMPD3, FSCN1, FTSJ3, FUBP1, FUBP3, FUS, FUT8, FXR1, FXR2, FYCO1, G3BP1, G3BP2, G6PD, GADD45GIP1, GAK, GALK1, GALNT14, GALNT2, GALNTL5, GAN, GANAB, GAPDH, GAPVD1, GARRE1, GART, GATA6, GATAD2A, GATAD2B, GBA1, GBF1, GBX1, GCDH, GCOM1, GDI2, GEMIN4, GEMIN5, GEN1, GFM1, GFOD1, GFOD2, GGA2, GGPS1, GIGYF1, GIPC1, GLB1, GLG1, GLIPR2, GLS, GLUD1, GLUL, GMPPA, GMPPB, GMPS, GNAI2, GNAI3, GNAS, GNB1, GNG12, GNL3, GNPAT, GOLM1, GOLPH3, GOPC, GORASP2, GOSR2, GOT1, GOT2, GPANK1, GPATCH1, GPATCH8, GPBP1, GPBP1L1, GPD2, GPKOW, GPN1, GPR143, GPR180, GPS1, GPSM1, GPT2, GPX8, GRAMD1A, GRB10, GRB2, GRHPR, GRPEL1, GRSF1, GSK3B, GSN, GSR, GSTK1, GSTO1, GTF2B, GTF2F1, GTF2I, GTF3C5, GTPBP1, GTPBP2, GTPBP4, GTSF1, GULP1, GYS2, H1-10, H1-2, H1-3, H1-4, H1-5, H2AC20, H2AC25, H2AZ2, H2BC18, H2BC21, HABP4, HACL2, HADHB, HAT1, HAUS5, HAUS6, HBE1, HBG1, HBS1L, HBZ, HCFC1, HDAC11, HDAC3, HDDC2, HDLBP, HDX, HEATR1, HECTD3, HELLS, HELZ, HEMGN, HERC4, HFE, HIC2, HINT2, HIP1R, HK1, HKDC1, HLA-B, HLTF, HMGA1, HMGB2, HMGB3, HMGCL, HMGN2, HMGN4, HMMR, HNRNPA0, HNRNPA2B1, HNRNPA3, HNRNPC, HNRNPF, HNRNPH1, HNRNPH2, HNRNPH3, HNRNPK, HNRNPM, HNRNPR, HNRNPUL1, HOOK2, HOOK3, HOXB4, HP1BP3, HPRT1, HPS5, HPS6, HRNR, HSD17B10, HSD17B11, HSD17B12, HSD17B4, HSD17B8, HSDL2, HSP90AA1, HSP90AB1, HSP90B1, HSPA14, HSPA2, HSPA4, HSPA4L, HSPA5, HSPA8, HSPA9, HSPB1, HSPD1, HSPE1, HSPG2, HSPH1, HTRA1, HTRA2, HUWE1, HYLS1, IARS1, IARS2, IBA57, ICAM1, ICMT, IDE, IDH1, IDH2, IDH3B, IFIT5, IFRD2, IFT122, IFT172, IFT70A, IFT74, IGF2BP1, IGF2BP2, IGF2BP3, IGF2R, IGFBP3, IK, IKBIP, IKBKG, ILF2, ILF3, IMMT, IMP3, INCENP, INPP4A, INPP5B, INPPL1, INTS1, INTS10, INTS12, INTS2, INTS4, INTS5, INTS6, INTS7, IPO5, IPO7, IPO8, IPO9, IQGAP1, IQGAP3, IRF2BP1, IRF2BP2, IRGQ, IRS1, IRS2, ITGA1, ITGA3, ITGA5, ITGA6, ITGAV, ITGB1, ITGB4, ITIH2, ITPK1, ITPRID2, ITSN1, ITSN2, IVNS1ABP, JAK2, JUND, JUP, KANK1, KANK2, KARS1, KATNAL1, KATNB1, KATNIP, KBTBD11, KCMF1, KCNA7, KCTD3, KDM1A, KDM3A, KEAP1, KHDRBS1, KHSRP, KIAA0930, KIAA1217, KIDINS220, KIF11, KIF13A, KIF14, KIF1B, KIF20A, KIF21A, KIF22, KIF23, KIF2C, KIF3B, KIF4A, KIF5B, KIF7, KIFC1, KIFC3, KLC1, KLC4, KLHDC3, KLHL21, KLHL22, KPNA2, KPNA3, KPNA6, KPNB1, KPRP, KRAS, KRT1, KRT10, KRT13, KRT14, KRT16, KRT17, KRT18, KRT19, KRT2, KRT31, KRT33B, KRT5, KRT6A, KRT6B, KRT7, KRT72, KRT78, KRT8, KRT80, KRT85, KRT9, KTN1, LACTB, LAGE3, LAMB2, LAMP1, LAMTOR1, LANCL2, LAP3, LARP1, LARP4, LARP4B, LARP6, LARP7, LASP1, LATS1, LCP1, LDHA, LEMD2, LEMD3, LENG8, LENG9, LEO1, LETM1, LGALS1, LGALS3BP, LIMS1, LIN28B, LIN7B, LIN7C, LLGL1, LMAN1, LMF2, LMNB1, LMNB2, LMO7, LNPEP, LONP2, LOX, LOXL1, LOXL2, LPCAT1, LPCAT2, LPP, LRCH1, LRCH2, LRCH3, LRCH4, LRP1, LRP10, LRP8, LRPPRC, LRRC1, LRRC14, LRRC47, LRRC59, LRRC8A, LRRC8D, LRRFIP1, LRWD1, LSG1, LSM14B, LSM3, LSM5, LSM6, LSS, LTBP3, LTBP4, LTV1, LUC7L, LUC7L2, LUC7L3, LUZP1, LYAR, LZTS1, MACROH2A1, MAD2L1, MAGEB2, MAGED1, MAGED2, MAGT1, MAN1B1, MAN2A1, MAP1A, MAP1B, MAP2K7, MAP3K11, MAP3K4, MAP3K7, MAP4, MAP4K3, MAP7D1, MAP7D2, MAP7D3, MAPK1, MAPK1IP1L, MAPK3, MAPK6, MAPKAP1, MAPKBP1, MAPRE1, MARCKSL1, MARK2, MAT2A, MAT2B, MATN2, MAVS, MBD3, MBNL1, MBNL2, MBOAT7, MCCC2, MCM2, MCM3, MCM5, MCM6, MCM7, MCM8, MDC1, MDH2, ME2, MED12, MED15, MED16, MED25, MELK, METTL15, METTL17, METTL3, MEX3C, MEX3D, MFAP1, MFHAS1, MGAT1, MGAT2, MICAL2, MICALL2, MICOS13, MID1, MIF, MIOS, MKI67, MKRN2, MLEC, MLF2, MLST8, MMP14, MOCS3, MOGS, MON1B, MORF4L2, MOV10, MPDZ, MPG, MPP1, MPZL1, MRM1, MRPL1, MRPL11, MRPL14, MRPL16, MRPL17, MRPL19, MRPL21, MRPL22, MRPL23, MRPL24, MRPL37, MRPL49, MRPL9, MRPS11, MRPS14, MRPS2, MRPS22, MRPS27, MRPS28, MRPS31, MRPS34, MRPS6, MRPS7, MS4A10, MSH2, MSH6, MSN, MT-ATP6, MT-CO2, MTA2, MTCH2, MTCL2, MTDH, MTHFD1, MTHFD1L, MTMR1, MTMR6, MTO1, MTOR, MTPAP, MTREX, MVK, MVP, MXRA7, MYBBP1A, MYEF2, MYH10, MYH9, MYL6, MYO19, MYO1B, MYO1C, MYO1E, MYO6, MYOF, MYSM1, MZT2B, NAA15, NAA30, NAA40, NAGK, NAMPT, NANS, NAPG, NARS1, NAV1, NAV2, NBN, NCAPD2, NCAPG, NCBP1, NCEH1, NCKAP1, NCLN, NCOA3, NCOA5, NCOR1, NCOR2, NCSTN, NDUFA10, NDUFA12, NDUFA13, NDUFA2, NDUFA5, NDUFAF3, NDUFAF4, NDUFB11, NDUFB4, NDUFB9, NDUFS1, NDUFS2, NDUFS3, NDUFS6, NDUFS7, NDUFS8, NDUFV1, NECAP1, NECAP2, NEDD1, NEK1, NEK7, NEK9, NEMF, NEU1, NF2, NFATC2, NFATC2IP, NFIB, NFIC, NFKB2, NFS1, NFXL1, NHERF1, NHSL1, NIBAN2, NIPSNAP1, NIT2, NKRF, NLGN4Y, NME3, NME7, NNMT, NNT, NOB1, NOMO2, NONO, NOP10, NOP2, NOP58, NOSIP, NOTCH2, NPC1, NPEPPS, NPHP1, NPHP4, NPM1, NPM3, NR2F2, NRIP1, NSDHL, NSF, NSUN2, NSUN5, NT5DC2, NT5E, NTPCR, NUB1, NUCLEOLIN, NUDC, NUDT21, NUFIP2, NUMA1, NUMB, NUMBL, NUP107, NUP153, NUP155, NUP205, NUP210, NUP214, NUP43, NUP50, NUP54, NUP88, NUSAP1, NXF1, OAS3, OAT, OBI1, OCIAD1, OCIAD2, OGDH, OGT, OLA1, OPA1, ORMDL1, ORMDL3, OSBP, OSBPL10, OSBPL3, OSBPL9, OTUD4, P4HA1, P4HB, PA2G4, PABPC4, PABPN1, PACS1, PAF1, PAFAH1B1, PAK4, PALLD, PALS1, PAN2, PAN3, PAPSS2, PARD3, PARD3B, PARD6G, PARK7, PARP1, PARP14, PARP4, PARP9, PARS2, PARVA, PARVB, PATL1, PAWR, PBXIP1, PCBP1, PCBP2, PCBP4, PCF11, PCID2, PCMT1, PCMTD1, PCNA, PCNP, PDAP1, PDCD2L, PDCD4, PDCD6IP, PDE12, PDE1C, PDF, PDHA1, PDHB, PDIA3, PDIA4, PDIA5, PDIA6, PDK1, PDK2, PDK3, PDLIM1, PDLIM4, PDLIM5, PDLIM7, PDS5A, PDZD11, PEAK1, PEBP1, PECR, PELO, PELP1, PEX1, PEX13, PEX5, PEX6, PFAS, PFDN2, PFKFB1, PFKFB3, PFKFB4, PFKL, PFKM, PFKP, PFN1, PGAM5, PGK1, PGM5, PGRMC1, PGRMC2, PHB1, PHF3, PHGDH, PHKB, PHLDA2, PHLDA3, PHLDB1, PHLDB2, PHPT1, PI4KA, PIAS1, PIAS4, PICALM, PIGS, PIK3C2A, PIK3C3, PIK3R4, PIN1, PIP5K1A, PIP5K1C, PITPNB, PKLR, PKM, PKN1, PKN2, PKN3, PKP1, PKP2, PKP4, PLCB4, PLCD3, PLD2, PLD3, PLEC, PLEKHA5, PLEKHA6, PLEKHG4B, PLEKHH3, PLIN3, PLK1, PLOD1, PLOD3, PLXDC2, PLXNB2, PML, PMPCB, PNKP, PNMA2, PNMA3, PNPT1, PODXL, POF1B, POGK, POLD1, POLDIP2, POLDIP3, POLR1C, POLR1G, POLR2A, POLR2B, POLR2C, POLR2G, POLR2I, POLR2L, POLRMT, PON2, POP1, PPA1, PPAT, PPFIA1, PPFIBP1, PPIA, PPIB, PPID, PPIL1, PPIL2, PPIL4, PPM1F, PPM1G, PPP1CA, PPP1R10, PPP1R12A, PPP1R13L, PPP1R18, PPP2CB, PPP2R1A, PPP2R2A, PPP2R5C, PPP2R5E, PPP3CA, PPP3CB, PPP3CC, PPP6C, PPP6R1, PPP6R2, PRAF2, PRDM16, PRDX1, PRDX2, PRDX3, PRDX5, PRDX6, PREB, PRKAA1, PRKAG1, PRKAR2A, PRKCB, PRKCSH, PRKD2, PRKD3, PRKDC, PRMT3, PRMT5, PRMT6, PRORP, PRP4K, PRPF19, PRPF3, PRPF4, PRPF40A, PRPF6, PRPF8, PRPSAP1, PRR14L, PRRC2A, PRRC2B, PRRC2C, PSIP1, PSMA1, PSMA2, PSMA3, PSMA5, PSMA7, PSMB1, PSMB2, PSMB4, PSMB5, PSMB6, PSMC1, PSMC2, PSMC3, PSMC4, PSMC5, PSMC6, PSMD1, PSMD11, PSMD12, PSMD13, PSMD14, PSMD2, PSMD3, PSMD4, PSMD5, PSMD7, PSMD8, PSMG1, PSPC1, PTBP1, PTBP3, PTCD3, PTGES, PTGES2, PTGIS, PTK2, PTK7, PTPMT1, PTPN1, PTPN12, PTPN13, PTPN14, PTPN23, PTPRK, PURA, PURB, PVR, PWP1, PXDN, PXN, PYCR1, PYCR2, PYGB, QKI, QPCTL, QRICH1, QSOX1, RAB10, RAB11A, RAB11FIP2, RAB11FIP5, RAB13, RAB14, RAB18, RAB1A, RAB21, RAB2A, RAB32, RAB34, RAB3C, RAB3GAP2, RAB3IL1, RAB3IP, RAB5A, RAB5B, RAB5C, RAB6A, RAB7A, RAB8A, RABEP1, RAC1, RAC2, RACGAP1, RAD21, RAD50, RAI14, RALBP1, RALGAPA1, RALGAPB, RALY, RAN, RANBP10, RANBP2, RANBP9, RANGAP1, RAP1A, RAP1B, RAP1GDS1, RAP2C, RARS1, RARS2, RASAL2, RASGRF2, RASSF7, RASSF8, RBBP4, RBCK1, RBL2, RBM10, RBM12, RBM17, RBM22, RBM27, RBM28, RBM3, RBM33, RBM39, RBM4, RBM47, RBM5, RBMS2, RBMX, RBPJ, RBX1, RCC1, RCC2, RCL1, RCN1, RCN2, RCOR1, RDH11, RDH14, RECQL, RECQL5, RELA, REPS1, REPS2, RETSAT, REXO1, RFC1, RFC2, RFC3, RFC4, RFC5, RHBDD2, RHBDF2, RHOA, RHOG, RHPN2, RICTOR, RIF1, RIN1, RIOK1, RIOK2, RLIM, RNASEH2A, RNF111, RNF114, RNF213, RNF214, RNF216, RNGTT, RNH1, RNMT, RO60, ROCK2, RP2, RP9, RPA1, RPA2, RPAP3, RPL10A, RPL11, RPL12, RPL13, RPL13A, RPL14, RPL19, RPL21, RPL22L1, RPL23, RPL24, RPL27, RPL28, RPL3, RPL30, RPL34, RPL35, RPL35A, RPL36, RPL36AL, RPL37A, RPL38, RPL4, RPL6, RPL7, RPL7A, RPL8, RPL9, RPLP0, RPLP1, RPLP2, RPN1, RPN2, RPP38, RPRD1B, RPRD2, RPS10, RPS11, RPS12, RPS13, RPS16, RPS18, RPS19, RPS20, RPS21, RPS23, RPS25, RPS27L, RPS28, RPS3, RPS3A, RPS4X, RPS4Y1, RPS6, RPS6KA3, RPS7, RPS8, RPS9, RPSA, RPTOR, RPUSD3, RRAS2, RRM1, RRP1, RRP12, RSAD1, RSL1D1, RSU1, RTCA, RTF1, RTKN, RTN4, RUFY3, RUNX1, RUSC2, RUVBL1, RUVBL2, S100A11, S100A6, S100A8, S100PBP, SACK1B, SACS, SAFB, SAFB2, SAMD1, SAMD10, SAMHD1, SAMM50, SAMSN1, SARM1, SARNP, SARS2, SART1, SART3, SAV1, SCAF8, SCAMP1, SCAMP3, SCCPDH, SCFD1, SCML2, SCO2, SCP2, SCYL1, SDAD1, SDCBP, SDF2, SDF2L1, SDHA, SEC16A, SEC22B, SEC23A, SEC24B, SEC24C, SEC31A, SEC61A1, SEC61B, SELENBP1, SEMA3C, SENP3, SERBP1, SERPINB12, SERPINB3, SERPINB6, SERPINE1, SERPINH1, SESN2, SET, SETMAR, SF1, SF3A1, SF3A3, SF3B1, SF3B2, SF3B3, SF3B4, SFN, SFPQ, SFXN1, SFXN2, SFXN3, SFXN4, SH2B1, SH3BGRL3, SH3BP4, SH3GL1, SH3GLB1, SH3GLB2, SH3RF2, SH3YL1, SHB, SHC1, SHCBP1, SHKBP1, SHMT2, SHOC2, SHROOM3, SIAE, SIK2, SIN3A, SIPA1L3, SKA3, SKIC3, SLAIN2, SLC15A4, SLC16A3, SLC25A1, SLC25A11, SLC25A12, SLC25A13, SLC25A19, SLC25A21, SLC25A24, SLC25A28, SLC25A3, SLC25A36, SLC25A4, SLC25A40, SLC25A46, SLC25A5, SLC25A6, SLC27A1, SLC27A4, SLC2A1, SLC30A1, SLC30A9, SLC35B2, SLC35E1, SLC39A14, SLC49A4, SLC5A6, SLC7A5, SLFN5, SLU7, SLX9, SMAD3, SMAD5, SMARCA5, SMARCAL1, SMARCB1, SMARCC1, SMARCC2, SMARCD2, SMC1A, SMC2, SMC3, SMC4, SMCHD1, SMG6, SMNDC1, SMTN, SMU1, SMURF2, SNAP23, SNAP29, SNAP47, SNAPIN, SND1, SNRNP200, SNRPA, SNRPB, SNRPD2, SNRPD3, SNRPF, SNTB1, SNTB2, SNW1, SNX1, SNX18, SNX2, SNX27, SNX30, SNX33, SNX8, SNX9, SOD1, SON, SORBS3, SORD, SORT1, SOX14, SP1, SP100, SP2, SPAG5, SPATS2, SPATS2L, SPCS3, SPEN, SPHK2, SPIN3, SPIN4, SPR, SPRYD7, SPTAN1, SPTBN1, SPTLC1, SQSTM1, SRC, SRI, SRM, SRP14, SRP19, SRP54, SRP68, SRP72, SRPRB, SRRM1, SRRM2, SRRT, SRSF1, SRSF11, SRSF5, SRSF7, SSB, SSBP1, SSR4, SSRP1, STARD13, STAT1, STAT2, STAT3, STAT5A, STAU1, STEAP3, STEEP1, STIM1, STIP1, STK25, STK3, STK38, STK38L, STK4, STMN1, STOM, STOML2, STON2, STRAP, STRIP2, STRN, STRN3, STRN4, STT3A, STX5, STX7, STXBP2, STXBP5, SUB1, SUCLG2, SUGP1, SUGT1, SUMF1, SUMO2, SUN2, SUPT16H, SUPT5H, SUPT6H, SUPV3L1, SURF4, SYDE1, SYNCRIP, SYNGR3, SYNJ1, SYNJ2, SYNJ2BP, SYNM, SYNPO, TAB1, TAB2, TAB3, TACC3, TADA2B, TAF10, TAF15, TAF4, TAF5, TAF6L, TAF8, TAF9B, TAGLN2, TALDO1, TANC1, TANC2, TANK, TAOK2, TAP1, TARDBP, TARS1, TARS2, TBC1D2, TBC1D23, TBC1D2B, TBC1D30, TBC1D4, TBC1D5, TBC1D9B, TBCD, TBL1X, TBL1XR1, TBL2, TBL3, TCERG1, TCF12, TCF20, TCF25, TCHP, TCOF1, TCP1, TDP2, TDRD3, TENM3, TENT2, TENT4B, TES, TEX264, TFB1M, TFB2M, TFE3, TFG, TFIP11, TFRC, TGFB1I1, TGFB2, TGFBI, TGM3, THAP11, THBS1, THRAP3, THUMPD3, TIAL1, TIMM13, TIMM21, TIMM22, TIMM23, TIMM44, TIMM50, TJP1, TJP2, TK1, TKT, TLK1, TLN1, TMED10, TMED8, TMED9, TMEM109, TMEM11, TMEM126A, TMEM131, TMEM165, TMEM177, TMEM214, TMEM43, TMLHE, TMPO, TMSB10, TMTC3, TMX1, TMX2, TNFRSF1B, TNFRSF8, TNIK, TNK1, TNPO1, TNPO3, TNRC6A, TNS3, TOE1, TOLLIP, TOM1, TOMM20, TOMM22, TOP1, TOP2A, TOP2B, TOPBP1, TOR1AIP2, TOR4A, TP53BP1, TP53BP2, TPD52L1, TPD52L2, TPGS1, TPI1, TPM2, TPM3, TPM4, TPR, TPRN, TPX2, TRA2A, TRA2B, TRABD, TRADD, TRAF1, TRAF4, TRAF6, TRAF7, TRAFD1, TRAP1, TRAPPC10, TRAPPC11, TRAPPC12, TRAPPC3, TRAPPC4, TRAPPC5, TRAPPC6B, TRAPPC9, TRIM14, TRIM22, TRIM24, TRIM26, TRIM28, TRIM32, TRIM33, TRIM4, TRIM46, TRIM56, TRIM58, TRIO, TRIOBP, TRIP13, TRIP4, TRIP6, TRMT1, TRMT10C, TRMT112, TRMT6, TRMT61B, TRPC3, TRUB1, TRUB2, TSEN2, TSEN54, TSPO, TSPYL4, TSR1, TTC1, TTC27, TTC28, TTC4, TTF2, TTK, TTLL12, TUBA1C, TUBA4A, TUBB, TUBB2A, TUBB2B, TUBB4A, TUBB4B, TUBB6, TUBG1, TUBGCP2, TUBGCP3, TUFM, TUSC3, TUT4, TUT7, TXLNA, TXLNG, TXN, U2AF2, U2SURP, UAP1, UBA1, UBA6, UBAC2, UBAP2, UBAP2L, UBASH3B, UBE2L3, UBE2NL, UBE3C, UBQLN1, UBQLN2, UBR2, UBR4, UBR5, UBTD1, UBXN1, UCHL1, UCHL5, UCKL1, UFC1, UFL1, UGDH, UGGT1, UGGT2, UHRF2, ULBP3, ULK1, ULK2, UMPS, UNC79, UPF1, UQCRC1, UQCRC2, UQCRQ, URGCP, USO1, USP10, USP14, USP15, USP19, USP39, USP48, USP5, USP54, USP7, USP8, UTP18, UTP25, UTRN, VAC14, VAMP3, VANGL1, VAPB, VASN, VAT1, VCL, VCP, VDAC1, VDAC2, VDAC3, VEPH1, VGLL3, VIM, VPS11, VPS13A, VPS16, VPS18, VPS26B, VPS29, VPS33A, VPS35, VPS37B, VPS39, VPS4B, VPS52, VRK2, VTI1B, VWA8, WAC, WARS1, WDHD1, WDR11, WDR13, WDR20, WDR33, WDR43, WDR47, WDR48, WDR5, WDR55, WDR5B, WDR6, WDR62, WDR7, WDR75, WDR77, WDR82, WRNIP1, WWC2, WWC3, XIAP, XPO1, XPO5, XPO7, XPOT, XPR1, XRCC1, XRCC5, XRCC6, XRN1, XRN2, XTBD1, YARS1, YBX1, YEATS2, YIF1A, YIPF5, YKT6, YME1L1, YOD1, YRDC, YTHDC2, YTHDF1, YTHDF2, YTHDF3, YWHAB, YWHAE, YWHAG, YWHAH, YWHAQ, YWHAZ, ZBED3, ZC3H11A, ZC3H14, ZC3H15, ZC3H18, ZC3HAV1, ZCCHC17, ZCCHC8, ZFP36L2, ZFR, ZFYVE16, ZGPAT, ZMYM2, ZNF217, ZNF281, ZNF316, ZNF318, ZNF326, ZNF346, ZNF518B, ZNF574, ZNF598, ZNF608, ZNF609, ZNF622, ZNHIT2, ZRANB2, ZSWIM8, ZW10, ZYX
Column: elife-107039-fig5-data1.xlsx-VolcanoData-Unnamed_4

Paper: PMC12768407
